Paper: PMC7076854
Gene lists read by software from the paper's tables and supplementary files (Rummagene). Names were converted to human gene symbols, whatever the organism studied; row order is not kept.

Column: 12906_2020_Article_2826.nxml--Gene_Symbol
Caption: is involved in the cellular response to hydrogen peroxide and APP to OS. Furthermore, PSME**4**  Annotated functions of ten most downregulated genes by ginsenosideWSB1PSME4DCAF7ETV1SMAD5DMXL2CD47GIT2SCRN1NCOR1
Genes (10): SCRN1 DMXL2 SMAD5 WSB1 CD47 PSME4 DCAF7 NCOR1 ETV1 GIT2
